Paper: PMC6947635
Gene lists read by software from the paper's tables and supplementary files (Rummagene). Names were converted to human gene symbols, whatever the organism studied; row order is not kept.

Column: pr9b00575_si_001.xlsx-Bound_Both-Gene
Caption: pr9b00575_si_001.xlsx
Genes (313): DDX56 NXF1 NOP53 RPL23A RPL18A DDX21 ANKZF1 MATR3 RPL35 PSME2 COPS3 DDX24 TRIM56 RPS7 RPP38 NIFK MRPS25 HLTF RPP30 MAP7D1 RPP40 APOBEC3C ASPH MAP7 ACTR1A EXOSC3 RPL27 GEMIN7 NAT10 RPS8 DHX9 HNRNPM PLOD2 CIRBP RPS5 HSPB1 PTGES2 HSD17B4 GTPBP10 RPS24 NPM1 RIOK2 RPL6 OCIAD1 LONP1 DHX57 NPM3 YTHDC2 NOL6 EIF2S1 EXOSC5 BYSL IGF2BP3 RPS15A RPL13 RPS28 HNRNPF MTDH NIPSNAP1 NOP2 HNRNPUL1 FXR1 RSL1D1 HNRNPR KRR1 SMU1 NSA2 GTF3C4 RPS9 RPS3 EBNA1BP2 RPL32 RBM28 DDX3X G3BP1 UTP23 RPS6 CRTAP PPIB RPL22 RRP7A RPLP1 USP7 RPS2 RPL5 DDX50 ILF2 RPL12 ABCF1 RRP15 PAK1IP1 CELF1 RPL19 FXR2 PDCD6 NKRF POLR1E NSUN2 RPS18 WDR3 SRPK1 AP2A2 SNRPB2 CCDC137 MRPL47 RPL36 NDUFA6 PRPF19 RPS11 GNL3 CBX8 PRKRA MRPS9 RPS19BP1 TDRD3 MYBBP1A RRP12 CAPRIN1 PDCD11 HNRNPU TSLIG3A DIMT1 TARDBP RPL8 NOP16 POLRMT LUC7L2 PES1 FAU RPL27A RFC1 RPL7A RPS23 TRMT1L RFC3 RPL24 DHX15 RPL14 EMG1 POP1 RRP1B CTCF RFC5 KPNA2 ISOC2 LRRC59 NUFIP2 RPL23 PPIH DDX6 RPLP2 MZT2A RPL3 G3BP2 ATXN2L PHB1 PON2 PWP1 EIF4A3 POLR1A AATF BCAS2 EIF6 EIF2S2 PURA RPS17 GNL2 UTP14A SRSF5 BRIX1 RPL30 IARS1 EDC4 EXOSC2 PLIN3 RPL26 PLA2G4A RPL34 RRP1 IGF2BP1 DDX5 AP2B1 RPS25 RPL10A RPL4 NSUN5 NOL10 NOL12 RPL17 KRI1 MRPL17 FTSJ3 SPATS2L RPS16 DDX39A SRP72 AQR DHX29 RPS26 DHX37 STAU2 DECR1 EIF2AK2 PRRC2C RPLP0 RPL35A RPL15 APRT GAR1 NHP2 RRBP1 RPS14 GLYR1 HNRNPA0 PRRC2A RBM19 DDX41 TBL3 SERBP1 UGGT1 RPL28 SPATS2 FBL BMS1 C8orf33 H1-2 EIF2S3 PEG10 UBA52 RPL37A RPL10 MRM3 ACADVL RBM39 RPS4X DDX17 MRPL23 NIP7 NOL7 UPF1 LLPH PRPF3 TSR1 SRP14 RFC4 RTCA RPS15 RPS27A CDC5L RPL13A NDRG1 SLX9 ZBTB7A MRPL11 MRFAP1 PPP2R1A NFX1 MPHOSPH10 ISG20L2 CCDC86 MRPL19 DDX47 GPATCH4 RPS10 HP1BP3 KIF2A WDR36 DKC1 LYAR PTRH2 CD9 ZC3HAV1 DDX55 DNAJC9 DDX54 SND1 AIMP2 RPS19 AP3D1 RPL21 LARS1 EXOSC4 ATP2B1 ADAR TBL2 GTPBP4 ALYREF MTREX RPS3A DHX36 RPL9 RPN2 DNAJC21 RPL11 PPAN MOV10 RPL18 H1-4 TOP1 RPL31 PLOD3 RFC2 DDX18 GRWD1 EIF3M PRPF31 EXOSC10 RPS13 ARHGEF2 RPL36A SRP68 DAP3 H1-5

Column: pr9b00575_si_001.xlsx-Bound_TDP-Gene
Caption: pr9b00575_si_001.xlsx
Genes (139): COPS4 TUBA1C RHOA GNAS PLAUR ATP5PF PHGDH PRKDC LYN CAT MSH6 CYB5R3 EPPK1 SHMT2 ESYT1 CPM LMAN1 PSMD5 SERPINH1 FOLR1 PGK1 CSNK1A1 TICAM2 MT-CO2 LYPD3 GNAI2 GNAI3 PKP3 RTN4RL2 PDIA4 LGALS1 PLEC CUTA TUBB SMC2 CYC1 CANX GNB1 HDAC6 LTA4H ITGB1 RAVER1 ANXA6 POR RP2 CLIC1 DYNLL1 BASP1 CBR1 LRPPRC TRAP1 RAB7A TARS1 GNAI1 GNA13 DSG2 NEGR1 PCYOX1 C4BPA PFKP EEF2 ECI2 SCRIB AARS1 ANXA1 LANCL1 GNB4 PACSIN3 SERPINB6 PGAM1 TUBB6 CD109 TUBA4A ACO2 ESD ATP6V1A GOT2 MME HYOU1 GNG12 PPIA JUP FSCN1 TBC1D24 NOB1 EIF5 SMS EXOSC9 LDHA CD55 KRAS KLHL7 ACO1 SACK1B PLS3 TFPI ETFB GPI RPN1 CDK1 FH NDUFA13 RAC1 AK2 PRDX6 ECH1 CSNK1G3 PKP2 NOP56 MDH1 APEX1 ACAA2 PYCR1 GNB2 TRIM29 TUBB3 CCT7 AKR1B1 ECHS1 CDC42 ACTBL2 YES1 IQGAP1 RPL7 PEBP1 PGM1 FLII CTPS1 SNRPA1 PFAS MSLN MDH2 FMNL2 ETF1 CKB CYCS PDLIM5 NUTF2 NPEPPS

Column: pr9b00575_si_001.xlsx-Bound_FUS-Gene
Caption: pr9b00575_si_001.xlsx
Genes (288): HNRNPH1 MRPS10 ATP5PO XRCC5 MKI67 CHERP MRPL41 ASCC3 RBM3 HNRNPD MRPS11 DROSHA ZCCHC8 SNRPD3 CAD GEMIN5 PSMB5 SMARCC2 SDF2L1 SRSF7 RRS1 TAF15 SRSF1 HNRNPH3 MRPS6 HNRNPA2B1 RBMS2 ZNF326 MRPS12 SPTY2D1 PLRG1 ILF3 ZC3H7A RBMX CMAS NCBP1 HNRNPA3 MRPL3 LGALS3BP MORF4L2 POLR1C SNRPC LACTB PYM1 POLR2C SPOP SMN1 MRPL45 DDX1 ACTL6A RARS1 TRMT10C RBM7 AGO2 THRAP3 TRMT61A U2AF2 MRPS23 CAVIN1 PNPT1 SNRPD2 HNRNPAB DAZAP1 NAF1 APOBEC3B SF3B4 UTP18 LSM14A RBM17 PHF5A YLPM1 MRPL46 ZC3H15 PTBP1 DDX39B SRP9 ERAL1 SNRPE DDX31 YTHDF2 SF3A1 EXOSC1 USP39 IGF2BP2 SAFB2 UBE2G2 SMARCC1 RBM6 PRMT1 AGL SNRPB FUBP3 CPSF2 TNRC6A NCBP2 NONO RO60 NUCLEOLIN POLR2E SFPQ THOC6 TUT7 TRA2B SART3 PABPN1 SNRNP70 ELAVL1 KPNA6 FAM120A METAP2 MRPL15 TRIM25 FBXO11 PSMB3 HNRNPC PHF6 SYNCRIP LARP1 MRPS31 PSMD7 MRPL50 RTCB UBAP2L CASC3 NUBP2 CCDC59 DDX52 MRPL44 CPSF7 RBM15 NOP14 LSM4 RBM10 MAP7D3 SNRNP200 MRPS27 AP2A1 YBX3 NOA1 RPL22L1 STXBP3 SRPRA STRAP RBMS1 PSMB1 TRUB2 SNRPF CHTOP MCRIP2 YBX1 LARP4 P3H1 EIF2A U2SURP HNRNPK PTBP3 TRIM28 HSPA14 EPRS1 PABPC1 RBM27 ZC3H7B LUC7L3 WDR6 CCAR2 WDR26 DNAJC8 LARP4B PRPF8 LSM12 SART1 RBM14 TOE1 U2AF1 HNRNPDL EMC1 DGCR8 PCBP2 MRPL9 AKAP8 NUSAP1 RCC1L PRPF4 CNOT2 SF3B2 FAM111B SRSF9 DDX20 SF3B1 ZC3H4 SNRPA RBM8A RBM47 TFAM UPF3B SNRPG PSMB2 MRPL39 ZCCHC9 ZNF593 MRPS17 LTV1 PHF3 EWSR1 MRPS22 ATXN2 PABPC4 TNRC6B MRPL4 RTRAF FUS DIDO1 NOP10 HNRNPL SF1 SRSF6 ERH MRPS35 PHAX SNRPD1 XRN1 WDR82 ZNF638 MRPS28 KTN1 RBM42 NUDT21 KHSRP COPS2 GNL3L SF3B3 PTCD3 DRG1 BCLAF1 MRPS18A USP10 RPS20 H2AZ2 MRPL22 NCOA5 HNRNPA1 IFI16 CSDE1 COPS6 MRPS26 DYNLRB1 FRG1 ATXN10 MRPL40 SAFB KHDRBS1 SDCBP ECPAS CAPN2 ZFR SRSF3 MRPS18B TOP3B MRPS7 KPNA3 FASTKD2 PSMD2 MTA2 KARS1 SON RPS12 AP3B1 DCAF13 SUGP2 HNRNPUL2 RBM45 POLR1G PSPC1 SRSF10 XRCC6 EXOSC7 PTCD1 FIP1L1 MRPS2 NOMO2 PRC1 SMNDC1 QKI WDR5 MRPL49 XRN2 ACSL4 MRPL54
